Source: Rummagene, which extracts columns of genes from supplementary tables. Genes are given as human symbols even where the study used another organism, and not in the table's order.

Genes (18): HTR1E, RPS24, RPS15, RPS27, FAU, RPS28, RPS25, RPS26, RPS18, RPS21, RPS16, RPS13, RPS29, RPS19, RPS20, RPS17, RPS23, PSMD1
Column: nl6c03196_si_001.pdf-0-Unnamed_3

Paper: PMC13651601
